Paper: PMC7515895
Source: Rummagene, which extracts columns of genes from supplementary tables. Genes are given as human symbols even where the study used another organism, and not in the table's order.

Column: 41598_2020_Article_72353.nxml--Gene
Caption: in total quantitative proteins (TPs, 3,944) and total quantitative phosphoproteins (TPPs, 686). There were **1**  List of 5 up-regulated proteins with age at both the proteome and phosphoproteome levelsTRIM36CABYRACTL7BMAELODF1
Genes (5): ACTL7B, CABYR, MAEL, ODF1, TRIM36
